Paper: PMC3646156
Gene lists read by software from the paper's tables and supplementary files (Rummagene). Names were converted to human gene symbols, whatever the organism studied; row order is not kept.

Column: 11259_2013_Article_9554.nxml--Gene_symbol
Caption: The microarray-based transcriptional profile of the canine mammary cancers of the **3**  The list of down-regulated genes (↓) in canine mammary cancers of the 3rd grade of malignancy compared with the canine mammary cancers of the 1st grade of malignancy. Data was analyzed using Gene Spring software (Agilent, USA), p < 0.005, Fold change >1.5SMOC1SERPINE1GDPD2TTC17PIPPPP2R2BACANBMP7PPP6R3NOTUMPRSS16LRP2FMODFABP3LALBAMYOCLOXSLC22A10COL2A1ACSM4PAQR8MGAT4CEPYCSERPINA9FXYD2SCG2RIPPLY1TAF7LMYH2MYH1POU1F1
Genes (37): CAMP, AREG, IL6, CELA1, LYZL6, GAD1, MMP1, PCSK2, GPM6A, IL33, MARCO, CXCL8, CNGA1, DDIT3, NELL1, MMP3, HLA-DQB1, CTRB1, MTMR10, CDA, PRKCQ, ERGIC2, IL15, ADGRE3, LAMP3, TREM1, SRGN, TFPI2, ELSPBP1, FABP1, EXTL3, NELL2, LEF1, ADCY8, SLC30A8, BCL2A1, S100P

Column: 11259_2013_Article_9554.nxml--Gene_Symbol
Genes (31): MYOC, MYH1, TAF7L, COL2A1, SCG2, LOX, LRP2, PPP2R2B, SERPINE1, PPP6R3, FABP3, RIPPLY1, POU1F1, GDPD2, PAQR8, PIP, SERPINA9, SLC22A10, SMOC1, BMP7, MYH2, FXYD2, LALBA, NOTUM, PRSS16, EPYC, MGAT4C, ACSM4, ACAN, FMOD, TTC17
